Source: Rummagene, which extracts columns of genes from supplementary tables. Genes are given as human symbols even where the study used another organism, and not in the table's order.

Genes (104): ABL1, ACTR3, AKT2, ALDH1A2, AP1B1, AP1M2, APH1A, ARHGDIA, BET1L, CACNG7, CAPN1, CCNE1, CD1A, CDC7, CHRM2, CHRNA7, CHRNB4, CKM, CLDN2, CNGB1, CSK, CTF1, CXCL5, CXCR5, CYP8B1, DKK3, DLL1, DNAJB12, DNM1, DNM2, DOK1, DOK7, DYRK1B, EDNRA, EEF2, ELMO1, EPN1, FANCA, FKBP1A, FRAT1, GDI1, GLG1, GNG12, GRIN1, GSTM1, GSTM4, IGF2, IL1RAPL1, IL27, IL36RN, INPP5D, IQGAP1, ITGA10, ITSN1, JUND, KPNB1, LHCGR, LSM4, MAP3K20, MAPK11, MAPK15, MBD3, MPI, MXD1, MYL4, MYLK2, NDUFA11, NFIX, OGDH, P4HB, PABPN1, PAK6, PDGFA, PDGFRB, PKMYT1, PLA2G2C, PLA2G4F, PLD1, PML, PPM1G, PPP1R12B, PPP1R14B, PPP2R2A, PRKCE, PSMF1, PTGDR2, RAPGEF1, RPS6KA2, S1PR2, SELE, SERPINF2, SH3BP4, SNAP25, SNRNP25, SOX12, SOX17, STX16, TAP1, TAPBP, TGFB3, THY1, UBE2Z, ULK1, VDR
Column: oncotarget-09-16691-s002.xlsx-Table_S1-Unnamed_1
Caption: Ingenuity® Pathway Analysis (IPA®) software predicted 104 target genes for miR-151b (**Supplementary Table 1**)

Paper: PMC5908279
